Paper: PMC10776601 (part 19 of 47)
Source: Rummagene, which extracts columns of genes from supplementary tables. Genes are given as human symbols even where the study used another organism, and not in the table's order.

Column: 41598_2024_51427_MOESM2_ESM.xlsx-8_ShScr_TMZ_Jensen_Enrichr-Unnamed_178
Caption: DMSO and shMfn1 TMZ cells, respectively, detected in three replicates per condition (Supplementary Dataset **S1**)  Supplementary Dataset S1
Genes (29): ACLY, AP2B1, CASP8, CDH2, CHPF, GALC, GART, GUSB, HSP90AA1, IPO5, ITGAV, KPNA4, MCM2, NEDD4, PGD, PHB1, PLOD1, PRKG1, PROS1, PTBP1, RAB10, RAD23A, ROCK2, RPL19, SEMA4B, SNCA, TKT, TTC1, VPS37C

Column: 41598_2024_51427_MOESM2_ESM.xlsx-8_ShScr_TMZ_Jensen_Enrichr-Unnamed_179
Caption: DMSO and shMfn1 TMZ cells, respectively, detected in three replicates per condition (Supplementary Dataset **S1**)  Supplementary Dataset S1
Genes (27): ABI1, ACAT2, AHSA1, AP2B1, ARF5, ASS1, ATXN2L, CANT1, CAPZB, CD81, CNDP2, DYNC1H1, EMILIN1, GART, HSP90AA1, ILF3, ITGA4, ITGAV, KPNA2, NECAP2, PARK7, PDCL3, RAD23B, RUVBL2, SEMA4C, SORT1, SRSF1

Column: 41598_2024_51427_MOESM2_ESM.xlsx-8_ShScr_TMZ_Jensen_Enrichr-Unnamed_180
Caption: DMSO and shMfn1 TMZ cells, respectively, detected in three replicates per condition (Supplementary Dataset **S1**)  Supplementary Dataset S1
Genes (28): ACLY, ACTR3, ADSL, APEH, ARCN1, ARF5, ATP6AP1, DCTN2, ERC1, HSP90B1, KPNA3, LAMB1, MARCKSL1, NECAP1, NUCB1, NUCLEOLIN, PAFAH1B2, PDCD6, PPP1CB, RUVBL1, SEMA4C, SORBS1, SPR, SPTB, SRI, VPS37B, VPS37C, ZYX

Column: 41598_2024_51427_MOESM2_ESM.xlsx-8_ShScr_TMZ_Jensen_Enrichr-Unnamed_181
Caption: DMSO and shMfn1 TMZ cells, respectively, detected in three replicates per condition (Supplementary Dataset **S1**)  Supplementary Dataset S1
Genes (26): ACAT1, ACTR2, AHSA1, ASS1, ATP6AP1, CD9, CTNNB1, DCTN3, DNM1L, EFTUD2, GYG1, LAMP2, MYO1C, NAP1L1, NPM1, PAFAH1B1, PAFAH1B2, PPM1F, PROS1, RAB11B, RNPEP, RPL10A, SOD3, SRSF2, TNFRSF1A, VPS37C

Column: 41598_2024_51427_MOESM2_ESM.xlsx-8_ShScr_TMZ_Jensen_Enrichr-Unnamed_182
Caption: DMSO and shMfn1 TMZ cells, respectively, detected in three replicates per condition (Supplementary Dataset **S1**)  Supplementary Dataset S1
Genes (28): AGT, AP2B1, AP2M1, ARCN1, ATP6AP2, BAG6, BZW1, CLSTN1, CTNNB1, ERP29, FH, FKBP1A, FKBP4, GSN, HSP90AA1, IPO7, LCP1, ME1, NEO1, NPC1, P4HB, PAFAH1B1, RAB14, SRM, TFPI, TPD52, UROD, VPS37B

Column: 41598_2024_51427_MOESM2_ESM.xlsx-8_ShScr_TMZ_Jensen_Enrichr-Unnamed_183
Caption: DMSO and shMfn1 TMZ cells, respectively, detected in three replicates per condition (Supplementary Dataset **S1**)  Supplementary Dataset S1
Genes (30): ACTR3, ARCN1, BASP1, BCL2L13, CD9, CDC42, DNM2, ERC1, FH, FKBP9, GAPDH, GLRX3, GRN, IPO5, IPO7, MDH1, NPC1, NPC2, P4HB, PLAUR, PLOD3, RAB10, RAB11B, RPS9, SOD1, SQSTM1, STRN3, TNFRSF1A, USP5, VIM

Column: 41598_2024_51427_MOESM2_ESM.xlsx-8_ShScr_TMZ_Jensen_Enrichr-Unnamed_184
Caption: DMSO and shMfn1 TMZ cells, respectively, detected in three replicates per condition (Supplementary Dataset **S1**)  Supplementary Dataset S1
Genes (29): ACTR2, ASAH1, CDC42, DCXR, FKBP3, FKBP4, GANAB, GRN, IPO5, ITGA6, MET, NECAP2, NPC1, NPC2, NUCB1, PFKM, PGLS, PLOD2, PPP1CB, RAB10, RUVBL2, SNRPN, SOD1, SPTB, STAT1, STIP1, STX7, SULF2, TPT1

Column: 41598_2024_51427_MOESM2_ESM.xlsx-8_ShScr_TMZ_Jensen_Enrichr-Unnamed_185
Caption: DMSO and shMfn1 TMZ cells, respectively, detected in three replicates per condition (Supplementary Dataset **S1**)  Supplementary Dataset S1
Genes (26): AHNAK, ASAH1, CAD, CNPY3, COPG2, GSS, HSP90AA1, HSPA1A, IL1RAP, IPO9, KHSRP, KPNB1, LCP1, NECAP1, NECAP2, NPC2, PPP1CB, PRPS1, PSAP, PSMC5, RAB11B, RPS7, SELENBP1, TNFRSF1A, TNPO1, U2AF2

Column: 41598_2024_51427_MOESM2_ESM.xlsx-8_ShScr_TMZ_Jensen_Enrichr-Unnamed_186
Caption: DMSO and shMfn1 TMZ cells, respectively, detected in three replicates per condition (Supplementary Dataset **S1**)  Supplementary Dataset S1
Genes (27): ACTC1, AHNAK, ATP6V1B2, DNM2, EIF4E, ESD, GMDS, IDUA, IPO9, ITGA4, ITGA6, KHDRBS1, NECAP1, NEO1, P4HB, PGD, PLOD1, RAB10, RAB14, RUVBL1, SEC23A, SLC25A5, SORD, TPM4, TXNDC9, TXNRD1, UROD

Column: 41598_2024_51427_MOESM2_ESM.xlsx-8_ShScr_TMZ_Jensen_Enrichr-Unnamed_187
Caption: DMSO and shMfn1 TMZ cells, respectively, detected in three replicates per condition (Supplementary Dataset **S1**)  Supplementary Dataset S1
Genes (26): CANT1, COPG1, CUL5, DNASE2, EIF4B, GAPDH, GLB1, GSTP1, HSP90AA1, IDUA, ILF2, KPNA4, LCP1, MAPK1, MYO1C, NPC1, PARK7, PLAUR, PSMC5, PTPN11, RPS8, RUVBL2, TPR, UROD, VAPA, VBP1

Column: 41598_2024_51427_MOESM2_ESM.xlsx-8_ShScr_TMZ_Jensen_Enrichr-Unnamed_188
Caption: DMSO and shMfn1 TMZ cells, respectively, detected in three replicates per condition (Supplementary Dataset **S1**)  Supplementary Dataset S1
Genes (26): ACLY, ARL3, AXL, CFL2, COMT, GSTP1, IMPDH2, KPNA2, MARCKSL1, NAP1L1, NECAP2, NPC2, PDLIM5, PLXNA1, PRPS2, RAB14, RAB1A, RANGAP1, ROCK2, RPL12, RPS5, RUVBL2, SEC24C, SLC25A5, SMYD5, VPS37C

Column: 41598_2024_51427_MOESM2_ESM.xlsx-8_ShScr_TMZ_Jensen_Enrichr-Unnamed_189
Caption: DMSO and shMfn1 TMZ cells, respectively, detected in three replicates per condition (Supplementary Dataset **S1**)  Supplementary Dataset S1
Genes (27): ARL3, CANT1, CD9, CDH13, CFL2, DNM1, DUT, GAPDH, GLO1, HADH, IGFBP7, ILF3, IMPDH2, MARCKSL1, MGAT4B, NECAP1, PVR, RAN, RPL11, RPL12, RPL13A, RUVBL1, SEC23A, SORBS1, SRSF1, STX7, VPS4B

Column: 41598_2024_51427_MOESM2_ESM.xlsx-8_ShScr_TMZ_Jensen_Enrichr-Unnamed_190
Caption: DMSO and shMfn1 TMZ cells, respectively, detected in three replicates per condition (Supplementary Dataset **S1**)  Supplementary Dataset S1
Genes (25): CANT1, CD9, DLST, DNAJA1, DNM2, GAPDH, GLO1, GMPS, KPNA3, LAMP1, MET, MYO1C, NAE1, NUCB1, NUCLEOLIN, RAD23A, RPL11, RUVBL1, SRI, SRSF1, TOM1, TPM1, TXNL1, TXNRD1, TYRP1

Column: 41598_2024_51427_MOESM2_ESM.xlsx-8_ShScr_TMZ_Jensen_Enrichr-Unnamed_191
Caption: DMSO and shMfn1 TMZ cells, respectively, detected in three replicates per condition (Supplementary Dataset **S1**)  Supplementary Dataset S1
Genes (25): CDH2, CTNNB1, DLST, HDGF, HSPA13, IMMT, KPNA2, LAMP2, MET, NUCB1, PFKL, PKM, PLTP, PPM1F, PRCP, PRPS2, PTPN11, RAB14, RANGAP1, RPS6, RPS9, SRSF1, SRSF2, UBR4, VPS37B

Column: 41598_2024_51427_MOESM2_ESM.xlsx-8_ShScr_TMZ_Jensen_Enrichr-Unnamed_192
Caption: DMSO and shMfn1 TMZ cells, respectively, detected in three replicates per condition (Supplementary Dataset **S1**)  Supplementary Dataset S1
Genes (26): ATP1A2, ATP6V1B2, ATXN10, BAX, CANT1, CD9, CFL1, CUL1, ERP29, HNRNPAB, HSPA13, KPNA3, MARCKS, MRI1, NAP1L1, PLEC, PRCP, PSMA7, RANGAP1, REXO2, RPS7, RPSA, SRI, SRM, TIA1, TOM1

Column: 41598_2024_51427_MOESM2_ESM.xlsx-8_ShScr_TMZ_Jensen_Enrichr-Unnamed_193
Caption: DMSO and shMfn1 TMZ cells, respectively, detected in three replicates per condition (Supplementary Dataset **S1**)  Supplementary Dataset S1
Genes (24): ACAT2, ATP1A1, CDC42, COPG2, CRLF1, DNAJA1, EIF3L, FKBP9, FRRS1, FUS, ILF2, KPNA4, LAMP2, MRI1, MYH9, NUCB1, PSMA7, PSMB6, RAD23B, RPS8, SRI, SRSF1, TPD52, TPD52L2

Column: 41598_2024_51427_MOESM2_ESM.xlsx-8_ShScr_TMZ_Jensen_Enrichr-Unnamed_194
Caption: DMSO and shMfn1 TMZ cells, respectively, detected in three replicates per condition (Supplementary Dataset **S1**)  Supplementary Dataset S1
Genes (25): APEX1, API5, ATOX1, ATXN2L, CAPN2, CDC42, CDH13, CLN5, COPG1, COPG2, CORO1B, FKBP4, GANAB, KPNA2, MAP2K1, NPEPL1, PFKL, PHB1, PRCP, PSMB6, PSMB7, RPS5, SPTB, TPT1, TYRP1

Column: 41598_2024_51427_MOESM2_ESM.xlsx-8_ShScr_TMZ_Jensen_Enrichr-Unnamed_195
Caption: DMSO and shMfn1 TMZ cells, respectively, detected in three replicates per condition (Supplementary Dataset **S1**)  Supplementary Dataset S1
Genes (26): ACAT2, ACLY, BAG6, CCL5, DNAJC7, EIF3M, ENPP2, GANAB, GFPT1, GLOD4, HSPA1A, HSPD1, ITGA6, KPNA3, MARCKS, NRAS, P4HB, PKD1L1, PSMB7, RPS6, SEC24C, SQSTM1, SRI, TNFRSF1A, U2AF2, USP5

Column: 41598_2024_51427_MOESM2_ESM.xlsx-8_ShScr_TMZ_Jensen_Enrichr-Unnamed_196
Caption: DMSO and shMfn1 TMZ cells, respectively, detected in three replicates per condition (Supplementary Dataset **S1**)  Supplementary Dataset S1
Genes (23): ANXA11, BCL2L13, CDC42, COPG1, DNAJA2, DNAJC3, EEF2, EIF3L, EIF4E, GYG1, HNRNPA1, HSP90B1, ILF3, KPNB1, LAMTOR3, LCP1, MCM3, NECAP1, NRAS, PSMB4, RPS7, SIRPA, SLC3A2

Column: 41598_2024_51427_MOESM2_ESM.xlsx-8_ShScr_TMZ_Jensen_Enrichr-Unnamed_197
Caption: DMSO and shMfn1 TMZ cells, respectively, detected in three replicates per condition (Supplementary Dataset **S1**)  Supplementary Dataset S1
Genes (23): ACAT1, ATP1A2, COPS4, EIF4E, GANAB, GLOD4, IST1, KHDRBS1, MAPK1, MCM3, MCM4, MTPN, MYO1C, NRCAM, NUCB1, PSMB4, PSMB5, RBMXL1, RPSA, SEC23B, SEC24C, STIP1, TPD52

Column: 41598_2024_51427_MOESM2_ESM.xlsx-8_ShScr_TMZ_Jensen_Enrichr-Unnamed_198
Caption: DMSO and shMfn1 TMZ cells, respectively, detected in three replicates per condition (Supplementary Dataset **S1**)  Supplementary Dataset S1
Genes (24): ATP1A1, BAG6, CAMK2D, CCL5, COPS3, CYB5A, DNAJA2, EIF3A, EIF3L, EIF4B, ENPP5, KLC2, MCM4, MCM5, NUCLEOLIN, PSMB5, RAB5C, RAN, RPS15A, RPS8, SEC23B, TRNT1, USP5, WASF2

Column: 41598_2024_51427_MOESM2_ESM.xlsx-8_ShScr_TMZ_Jensen_Enrichr-Unnamed_199
Caption: DMSO and shMfn1 TMZ cells, respectively, detected in three replicates per condition (Supplementary Dataset **S1**)  Supplementary Dataset S1
Genes (21): AP2M1, BCL2L13, CUL5, CYB5A, DNAJC9, EIF3I, G3BP1, HNRNPA1, ITGA6, MARCKSL1, NSFL1C, PSMB2, ROCK1, RPS15A, RPS6, SDHB, SNCA, SRSF2, STX7, TFPI, VIM

Column: 41598_2024_51427_MOESM2_ESM.xlsx-8_ShScr_TMZ_Jensen_Enrichr-Unnamed_200
Caption: DMSO and shMfn1 TMZ cells, respectively, detected in three replicates per condition (Supplementary Dataset **S1**)  Supplementary Dataset S1
Genes (20): CA14, CLN5, CNPY3, COPS6, DCTN2, DUT, EIF3A, EIF3G, EIF4E, ESD, ILF2, MARCKSL1, MCM5, MCM6, NAGA, PSMB2, PSMB3, SMYD5, SNRPE, STIP1

Column: 41598_2024_51427_MOESM2_ESM.xlsx-8_ShScr_TMZ_Jensen_Enrichr-Unnamed_201
Caption: DMSO and shMfn1 TMZ cells, respectively, detected in three replicates per condition (Supplementary Dataset **S1**)  Supplementary Dataset S1
Genes (20): ARL3, ASS1, ATXN2L, CDC42, CNPY3, COPS5, CYB5A, DUT, EIF3H, FKBP4, GAPDH, IFNAR2, LCP1, LMAN2, PGD, PKD1L1, PLXNA1, PSAP, PSMB3, TXNL1

Column: 41598_2024_51427_MOESM2_ESM.xlsx-8_ShScr_TMZ_Jensen_Enrichr-Unnamed_202
Caption: DMSO and shMfn1 TMZ cells, respectively, detected in three replicates per condition (Supplementary Dataset **S1**)  Supplementary Dataset S1
Genes (21): ACLY, ARPC2, ATP1A2, CCL5, EIF3E, ESD, GLO1, ILF2, IMMT, LMAN2, MARCKSL1, MCM6, NAGA, PGD, PLTP, PSMB1, RAB2A, SMPDL3A, SOD1, SQSTM1, TXNL1

Column: 41598_2024_51427_MOESM2_ESM.xlsx-8_ShScr_TMZ_Jensen_Enrichr-Unnamed_203
Caption: DMSO and shMfn1 TMZ cells, respectively, detected in three replicates per condition (Supplementary Dataset **S1**)  Supplementary Dataset S1
Genes (21): ACLY, APLP2, ARPC3, ATXN2L, DUT, GALC, HNRNPAB, ILF3, KHDRBS1, MAPK1, MCM2, MYO1C, NAGA, P4HB, PSMB1, SLC25A5, SPP1, SRI, TPR, TXNDC5, UBR4

Column: 41598_2024_51427_MOESM2_ESM.xlsx-8_ShScr_TMZ_Jensen_Enrichr-Unnamed_204
Caption: DMSO and shMfn1 TMZ cells, respectively, detected in three replicates per condition (Supplementary Dataset **S1**)  Supplementary Dataset S1
Genes (21): ACLY, ATXN10, COPS2, CUL1, CUL5, CYB5A, EIF3I, GALNS, GAPDH, ILF3, NECAP2, NUCLEOLIN, PLXNA1, RAB1A, RPS3, SPP1, STRN3, STX7, TPD52L2, TRAPPC3, TXNL1

Column: 41598_2024_51427_MOESM2_ESM.xlsx-8_ShScr_TMZ_Jensen_Enrichr-Unnamed_205
Caption: DMSO and shMfn1 TMZ cells, respectively, detected in three replicates per condition (Supplementary Dataset **S1**)  Supplementary Dataset S1
Genes (21): AAK1, ATOX1, CDC42, CUL1, EIF3H, IGFBP7, ILF3, MCM2, MRI1, NAGA, NECAP1, NUCLEOLIN, RAB10, RPL14, RPS3, SEC23A, SEC24C, SEMA4C, SRSF2, TIA1, TPM1

Column: 41598_2024_51427_MOESM2_ESM.xlsx-8_ShScr_TMZ_Jensen_Enrichr-Unnamed_206
Caption: DMSO and shMfn1 TMZ cells, respectively, detected in three replicates per condition (Supplementary Dataset **S1**)  Supplementary Dataset S1
Genes (19): ASNS, CANT1, CNPY2, EIF3D, EIF3E, EIF3M, FLNA, LIN7C, MAPK1, MYO1C, NAE1, PHB1, PIN1, PRPS2, RAB14, RPL14, SGTA, SRSF2, UBE2V2

Column: 41598_2024_51427_MOESM2_ESM.xlsx-8_ShScr_TMZ_Jensen_Enrichr-Unnamed_207
Caption: DMSO and shMfn1 TMZ cells, respectively, detected in three replicates per condition (Supplementary Dataset **S1**)  Supplementary Dataset S1
Genes (20): ACAT2, ATP1B3, CMPK2, CPE, EEF2, EIF3A, EIF3I, ERP29, FKBP9, FLNA, FLNB, GLB1, IMMT, KLC1, MTPN, NECAP1, P4HB, PDLIM5, PLTP, ROCK2

Column: 41598_2024_51427_MOESM2_ESM.xlsx-8_ShScr_TMZ_Jensen_Enrichr-Unnamed_208
Caption: DMSO and shMfn1 TMZ cells, respectively, detected in three replicates per condition (Supplementary Dataset **S1**)  Supplementary Dataset S1
Genes (19): ATXN10, COPS3, EIF3B, EIF3H, FKBP4, FKBP9, FLNB, GLA, HSP90B1, MYO1C, PPIH, PTPN11, RPS2, SDHA, SEC23A, SRSF1, TIA1, TPP2, WASF2

Column: 41598_2024_51427_MOESM2_ESM.xlsx-8_ShScr_TMZ_Jensen_Enrichr-Unnamed_209
Caption: DMSO and shMfn1 TMZ cells, respectively, detected in three replicates per condition (Supplementary Dataset **S1**)  Supplementary Dataset S1
Genes (20): ACAT1, ACO1, CKB, CORO1C, EIF3B, EIF3E, EIF3L, EIF4A2, FKBP4, FUS, MAPK14, NSFL1C, PDHB, RAN, RPS2, SDHB, SNCA, SNRPE, SQSTM1, SRI

Column: 41598_2024_51427_MOESM2_ESM.xlsx-8_ShScr_TMZ_Jensen_Enrichr-Unnamed_210
Caption: DMSO and shMfn1 TMZ cells, respectively, detected in three replicates per condition (Supplementary Dataset **S1**)  Supplementary Dataset S1
Genes (19): ACO2, AGA, AHCYL2, ANGPT2, API5, ARPC2, BAG6, CKB, EIF3I, EIF4A1, FKBP3, FKBP4, P4HB, PDHB, PDIA6, PPM1F, SQSTM1, TPD52L2, TPT1

Column: 41598_2024_51427_MOESM2_ESM.xlsx-8_ShScr_TMZ_Jensen_Enrichr-Unnamed_211
Caption: DMSO and shMfn1 TMZ cells, respectively, detected in three replicates per condition (Supplementary Dataset **S1**)  Supplementary Dataset S1
Genes (18): AAK1, AGA, ASS1, ATP5MF, ATXN10, BCL2L13, COPS8, ECI1, EIF3G, GANAB, GFPT1, KPNB1, PPM1F, RPL15, SEC24C, SOD1, SQSTM1, STIP1

Column: 41598_2024_51427_MOESM2_ESM.xlsx-8_ShScr_TMZ_Jensen_Enrichr-Unnamed_212
Caption: DMSO and shMfn1 TMZ cells, respectively, detected in three replicates per condition (Supplementary Dataset **S1**)  Supplementary Dataset S1
Genes (19): EEF1A1, EEF2, EIF3B, EIF3H, GALC, KHDRBS1, NES, NUDT5, PIN1, PREP, RAP1A, RBBP4, RPL15, SIAE, SOD1, SRM, STAM2, STIP1, TXNDC9

Column: 41598_2024_51427_MOESM2_ESM.xlsx-8_ShScr_TMZ_Jensen_Enrichr-Unnamed_213
Caption: DMSO and shMfn1 TMZ cells, respectively, detected in three replicates per condition (Supplementary Dataset **S1**)  Supplementary Dataset S1
Genes (19): COPS4, CRKL, CUL5, EIF3E, EIF4A1, IFI30, ITGB1, KLC2, KPNB1, PROCR, PSAP, RAB10, RAB5C, SELENBP1, SIAE, TPP2, U2AF2, VAPA, YKT6

Column: 41598_2024_51427_MOESM2_ESM.xlsx-8_ShScr_TMZ_Jensen_Enrichr-Unnamed_214
Caption: DMSO and shMfn1 TMZ cells, respectively, detected in three replicates per condition (Supplementary Dataset **S1**)  Supplementary Dataset S1
Genes (19): ACO1, CD9, COPS3, CUL5, ECI1, EEF1A2, ESD, G3BP1, GANAB, GSN, MCM7, MYO1C, NUDT5, P4HB, PPID, RBBP7, SMYD5, UBE2L3, YKT6

Column: 41598_2024_51427_MOESM2_ESM.xlsx-8_ShScr_TMZ_Jensen_Enrichr-Unnamed_215
Caption: DMSO and shMfn1 TMZ cells, respectively, detected in three replicates per condition (Supplementary Dataset **S1**)  Supplementary Dataset S1
Genes (20): ACTC1, ARL3, ATXN10, BAX, COPS8, CRKL, EIF4E, ETFA, GSN, IFI30, KHDRBS1, MDH1, MYADM, NSFL1C, NUDT5, PUF60, SMYD5, TPR, TXNDC17, UBE2L3

Column: 41598_2024_51427_MOESM2_ESM.xlsx-8_ShScr_TMZ_Jensen_Enrichr-Unnamed_216
Caption: DMSO and shMfn1 TMZ cells, respectively, detected in three replicates per condition (Supplementary Dataset **S1**)  Supplementary Dataset S1
Genes (19): ADAM9, ARL3, ATXN10, COPS6, CRKL, ETFB, GLO1, LGALS3, MDH1, NIT2, NUDT5, P4HB, PKLR, PLXNA1, RBBP4, SEC23B, SEC24C, UBE2L3, VCP

Column: 41598_2024_51427_MOESM2_ESM.xlsx-8_ShScr_TMZ_Jensen_Enrichr-Unnamed_217
Caption: DMSO and shMfn1 TMZ cells, respectively, detected in three replicates per condition (Supplementary Dataset **S1**)  Supplementary Dataset S1
Genes (20): AP1M1, CHMP4B, COPS5, CRKL, DDX5, EIF3D, EIF4G1, GLA, GLO1, GMPS, IGFBP7, LGALS1, LGALS3, MDH2, PKLR, PTPN23, U2AF2, UBE2L3, VIM, WASF2

Column: 41598_2024_51427_MOESM2_ESM.xlsx-8_ShScr_TMZ_Jensen_Enrichr-Unnamed_218
Caption: DMSO and shMfn1 TMZ cells, respectively, detected in three replicates per condition (Supplementary Dataset **S1**)  Supplementary Dataset S1
Genes (18): ARPC2, EIF3A, EIF4B, FKBP9, GSS, HSP90AB1, LGALS1, MDH2, NAE1, PFKM, PSMD12, RBBP7, RPL7A, SNRPD2, TRAPPC3, TXNDC17, UBE2L3, UBR4

Column: 41598_2024_51427_MOESM2_ESM.xlsx-8_ShScr_TMZ_Jensen_Enrichr-Unnamed_219
Caption: DMSO and shMfn1 TMZ cells, respectively, detected in three replicates per condition (Supplementary Dataset **S1**)  Supplementary Dataset S1
Genes (19): ARPC3, CUL1, EIF3B, FKBP4, GSR, GSS, LGALS3, LGALS9, MARCKSL1, MRI1, PLTP, PSMD11, PTBP1, SNRPD2, TIA1, TRIM28, TXNDC17, TXNL1, WDR1

Column: 41598_2024_51427_MOESM2_ESM.xlsx-8_ShScr_TMZ_Jensen_Enrichr-Unnamed_220
Caption: DMSO and shMfn1 TMZ cells, respectively, detected in three replicates per condition (Supplementary Dataset **S1**)  Supplementary Dataset S1
Genes (19): ADRM1, CHORDC1, COPS2, DUT, EIF4A2, FKBP3, GSR, LGALS1, LGALS3, MCM7, MRI1, PHB1, PSMD14, SCPEP1, SDF2L1, SNRPD3, TIA1, TRIM28, TUBB4B

Column: 41598_2024_51427_MOESM2_ESM.xlsx-8_ShScr_TMZ_Jensen_Enrichr-Unnamed_221
Caption: DMSO and shMfn1 TMZ cells, respectively, detected in three replicates per condition (Supplementary Dataset **S1**)  Supplementary Dataset S1
Genes (18): AAK1, ACAT2, AGT, AHCYL2, ATP6V1E1, CAPZB, CHORDC1, FUS, IMMT, LGALS1, PHB1, PSMD13, SCPEP1, SNRPD2, SNRPD3, TUBB4B, TXNRD1, VCL

Column: 41598_2024_51427_MOESM2_ESM.xlsx-8_ShScr_TMZ_Jensen_Enrichr-Unnamed_222
Caption: DMSO and shMfn1 TMZ cells, respectively, detected in three replicates per condition (Supplementary Dataset **S1**)  Supplementary Dataset S1
Genes (18): ACAT2, ADRM1, AGT, API5, ATP6V1A, ATP6V1E1, CAPZB, CORO1B, DDX1, ECI1, EIF2A, ERP44, LGALS9, PIN1, PTPN11, SNRPD2, SNRPD3, SPR

Column: 41598_2024_51427_MOESM2_ESM.xlsx-8_ShScr_TMZ_Jensen_Enrichr-Unnamed_223
Caption: DMSO and shMfn1 TMZ cells, respectively, detected in three replicates per condition (Supplementary Dataset **S1**)  Supplementary Dataset S1
Genes (18): ARSA, ATP6V1E1, CPE, ERP44, GFPT1, GOT2, HNRNPAB, HSP90B1, KHDRBS1, LGALS9, PREP, PSMC5, PTPN11, RNPEP, SNRPD3, SPR, TMPO, UBR4

Column: 41598_2024_51427_MOESM2_ESM.xlsx-8_ShScr_TMZ_Jensen_Enrichr-Unnamed_224
Caption: DMSO and shMfn1 TMZ cells, respectively, detected in three replicates per condition (Supplementary Dataset **S1**)  Supplementary Dataset S1
Genes (18): ACAT1, ARPC4, ATP6V1E1, ATP6V1G1, CUL1, EEF2, EIF2A, EIF3M, HNRNPAB, IFI30, ME1, PSMC5, PSMC6, RTN3, SCRN1, SNRPD3, TMPO, TPP2

Column: 41598_2024_51427_MOESM2_ESM.xlsx-8_ShScr_TMZ_Jensen_Enrichr-Unnamed_225
Caption: DMSO and shMfn1 TMZ cells, respectively, detected in three replicates per condition (Supplementary Dataset **S1**)  Supplementary Dataset S1
Genes (17): ACO1, ACTN1, AP1G1, ARPC5, ARSA, ATOX1, ATP6V1E1, BAG6, COPB2, COPS4, EIF2A, ERC1, FABP5, NECAP2, NUDT5, PHB1, PSMC6

Column: 41598_2024_51427_MOESM2_ESM.xlsx-8_ShScr_TMZ_Jensen_Enrichr-Unnamed_226
Caption: DMSO and shMfn1 TMZ cells, respectively, detected in three replicates per condition (Supplementary Dataset **S1**)  Supplementary Dataset S1
Genes (17): ACO2, ADAMTS1, ARSA, ASS1, ATP6V1G1, BCL2L13, COPS3, CRKL, DPP3, EEF2, EIF2A, FABP5, FBXO2, PFKL, PGLS, PMEL, SERBP1

Column: 41598_2024_51427_MOESM2_ESM.xlsx-8_ShScr_TMZ_Jensen_Enrichr-Unnamed_227
Caption: DMSO and shMfn1 TMZ cells, respectively, detected in three replicates per condition (Supplementary Dataset **S1**)  Supplementary Dataset S1
Genes (17): ABI1, ACTN1, ARSA, ATP6V1G1, BAG6, COPS4, COPS8, ME1, NECAP1, NSFL1C, PFKL, SERBP1, STIP1, TALDO1, TNPO1, UBE2L3, VCP

Column: 41598_2024_51427_MOESM2_ESM.xlsx-8_ShScr_TMZ_Jensen_Enrichr-Unnamed_228
Caption: DMSO and shMfn1 TMZ cells, respectively, detected in three replicates per condition (Supplementary Dataset **S1**)  Supplementary Dataset S1
Genes (18): ABI1, ACTN1, ATP6V1G1, COPA, COPS3, COPS6, EFHD2, FBXO2, KLC2, LGALS3, MARCKS, MIF, MYO1C, NEO1, NIT2, NUCB1, PSAP, TPR

Column: 41598_2024_51427_MOESM2_ESM.xlsx-8_ShScr_TMZ_Jensen_Enrichr-Unnamed_229
Caption: DMSO and shMfn1 TMZ cells, respectively, detected in three replicates per condition (Supplementary Dataset **S1**)  Supplementary Dataset S1
Genes (18): ACTN1, ACTN4, AGRN, COPS5, EIF3L, ESD, FBXO2, G3BP1, IDH3A, ITGAV, LGALS1, MYO1C, NES, NSFL1C, NUCB1, PACSIN2, TALDO1, TSG101

Column: 41598_2024_51427_MOESM2_ESM.xlsx-8_ShScr_TMZ_Jensen_Enrichr-Unnamed_230
Caption: DMSO and shMfn1 TMZ cells, respectively, detected in three replicates per condition (Supplementary Dataset **S1**)  Supplementary Dataset S1
Genes (18): AGRN, ARPC2, BTD, CD151, COPS6, EIF3I, EIF3L, ERC1, FBXO2, HSP90AA1, ITGB1, LAMTOR3, MIF, PSAP, RPRD1B, SNRPD2, TALDO1, TPR

Column: 41598_2024_51427_MOESM2_ESM.xlsx-8_ShScr_TMZ_Jensen_Enrichr-Unnamed_231
Caption: DMSO and shMfn1 TMZ cells, respectively, detected in three replicates per condition (Supplementary Dataset **S1**)  Supplementary Dataset S1
Genes (18): ACTN4, ARPC3, COPB1, COPS5, EIF3G, EIF3I, ESD, FDPS, LAMTOR3, MCM7, MIF, PGLS, PLXNA1, POGLUT1, PPA1, TALDO1, TRIM28, VPS37C

Column: 41598_2024_51427_MOESM2_ESM.xlsx-8_ShScr_TMZ_Jensen_Enrichr-Unnamed_232
Caption: DMSO and shMfn1 TMZ cells, respectively, detected in three replicates per condition (Supplementary Dataset **S1**)  Supplementary Dataset S1
Genes (18): ACTN4, ARPC2, BTD, CDC37, CHORDC1, COPS2, CSF1, DNM1L, EIF3H, ETFA, GLOD4, HSPA8, IGFBP7, MIF, PLXNA1, POGLUT1, RPL13A, UBR4

Column: 41598_2024_51427_MOESM2_ESM.xlsx-8_ShScr_TMZ_Jensen_Enrichr-Unnamed_233
Caption: DMSO and shMfn1 TMZ cells, respectively, detected in three replicates per condition (Supplementary Dataset **S1**)  Supplementary Dataset S1
Genes (19): AAK1, ACTN4, ARPC3, BTD, CSF1, DNAJA2, EIF3E, ETFB, IGFBP7, LACTB2, NAE1, PDCD6, PHB1, PPA1, RAD23A, SNRPD3, TAGLN2, TIA1, TNPO1

Column: 41598_2024_51427_MOESM2_ESM.xlsx-8_ShScr_TMZ_Jensen_Enrichr-Unnamed_234
Caption: DMSO and shMfn1 TMZ cells, respectively, detected in three replicates per condition (Supplementary Dataset **S1**)  Supplementary Dataset S1
Genes (17): ACP1, ATP6V1E1, BTD, CDC37, FUS, KCTD12, LACTB2, LIN7C, NACA, P4HB, PDCD6, PIN1, PLTP, PTPN23, RANGAP1, SEC24C, UBE2D2

Column: 41598_2024_51427_MOESM2_ESM.xlsx-8_ShScr_TMZ_Jensen_Enrichr-Unnamed_235
Caption: DMSO and shMfn1 TMZ cells, respectively, detected in three replicates per condition (Supplementary Dataset **S1**)  Supplementary Dataset S1
Genes (18): API5, CDC37, COPS2, CPE, CSE1L, EIF3A, EIF3F, LAP3, PLD3, PPA1, PRKG1, REXO2, RPL7A, TAGLN2, TIA1, TMPO, TXNDC5, UBE2D2

Column: 41598_2024_51427_MOESM2_ESM.xlsx-8_ShScr_TMZ_Jensen_Enrichr-Unnamed_236
Caption: DMSO and shMfn1 TMZ cells, respectively, detected in three replicates per condition (Supplementary Dataset **S1**)  Supplementary Dataset S1
Genes (19): ALB, CDC37, CSE1L, EIF2A, EIF3B, EIF3C, EIF5A, FUS, KCTD12, LAP3, NONO, PROS1, PTBP1, RAD23B, RTN4, SDC4, TAGLN2, TPP2, TRAPPC3

Column: 41598_2024_51427_MOESM2_ESM.xlsx-8_ShScr_TMZ_Jensen_Enrichr-Unnamed_237
Caption: DMSO and shMfn1 TMZ cells, respectively, detected in three replicates per condition (Supplementary Dataset **S1**)  Supplementary Dataset S1
Genes (18): ACO1, ACTR2, AHCYL2, API5, ARSA, CDK2, CLSTN1, HSP90B1, ISG15, LAP3, PROS1, SCPEP1, SEC24C, SNX3, SPTB, TAGLN2, TBC1D9B, TIA1

Column: 41598_2024_51427_MOESM2_ESM.xlsx-8_ShScr_TMZ_Jensen_Enrichr-Unnamed_238
Caption: DMSO and shMfn1 TMZ cells, respectively, detected in three replicates per condition (Supplementary Dataset **S1**)  Supplementary Dataset S1
Genes (19): ACO2, ASNS, ATP6V1G1, CAPZB, CLSTN1, CMAS, COPS4, COPS8, CORO1C, EIF3D, EIF5B, GFPT1, KCTD12, PLOD3, SDC4, SLC45A2, SNX2, TBC1D9B, TNFRSF1A

Column: 41598_2024_51427_MOESM2_ESM.xlsx-8_ShScr_TMZ_Jensen_Enrichr-Unnamed_239
Caption: DMSO and shMfn1 TMZ cells, respectively, detected in three replicates per condition (Supplementary Dataset **S1**)  Supplementary Dataset S1
Genes (17): ACTN1, BCL2L13, COPS3, COPS8, DHX9, DNAJC3, ECI1, EEF2, EIF4G1, HSP90AA1, LAP3, PCBP1, PFKM, PLOD2, PLOD3, SDC4, SPR

Column: 41598_2024_51427_MOESM2_ESM.xlsx-8_ShScr_TMZ_Jensen_Enrichr-Unnamed_240
Caption: DMSO and shMfn1 TMZ cells, respectively, detected in three replicates per condition (Supplementary Dataset **S1**)  Supplementary Dataset S1
Genes (19): ADSL, COPS3, COPS4, DHX9, EIF3A, FBXO2, GSPT1, ITGB1, NES, NPEPL1, NSFL1C, NUDT5, PCBP2, PLOD1, PLOD2, RNPEP, SDC4, SDCBP, SNX3

Column: 41598_2024_51427_MOESM2_ESM.xlsx-8_ShScr_TMZ_Jensen_Enrichr-Unnamed_241
Caption: DMSO and shMfn1 TMZ cells, respectively, detected in three replicates per condition (Supplementary Dataset **S1**)  Supplementary Dataset S1
Genes (18): COPS3, COPS6, DNAJC7, EIF3B, EIF4G1, GSPT1, LGALS1, MAN2A1, ME1, NEU1, NSFL1C, PARK7, PDCD6IP, PLOD1, SNX3, SYNGR1, TALDO1, WDR1

Column: 41598_2024_51427_MOESM2_ESM.xlsx-8_ShScr_TMZ_Jensen_Enrichr-Unnamed_242
Caption: DMSO and shMfn1 TMZ cells, respectively, detected in three replicates per condition (Supplementary Dataset **S1**)  Supplementary Dataset S1
Genes (18): APEH, APOD, ARPC2, COPS5, EIF4A2, ITGB1, MCM3, MCM7, MIF, NSFL1C, PARK7, PCBP1, PGM2, PSAP, SNX2, SNX3, TRIM28, VBP1

Column: 41598_2024_51427_MOESM2_ESM.xlsx-8_ShScr_TMZ_Jensen_Enrichr-Unnamed_243
Caption: DMSO and shMfn1 TMZ cells, respectively, detected in three replicates per condition (Supplementary Dataset **S1**)  Supplementary Dataset S1
Genes (17): AAK1, ACTN4, AHSA1, APEH, BRK1, COPS2, COPS6, EIF4A1, ERC1, MCM4, MCM7, PCBP1, PCBP2, RPL10A, RPL18A, SNX9, TPR

Column: 41598_2024_51427_MOESM2_ESM.xlsx-8_ShScr_TMZ_Jensen_Enrichr-Unnamed_244
Caption: DMSO and shMfn1 TMZ cells, respectively, detected in three replicates per condition (Supplementary Dataset **S1**)  Supplementary Dataset S1
Genes (17): APOE, APP, BTD, CDK2, COPS5, ETFA, ETFB, MCM5, PCBP2, PGK1, PGLS, PIN1, PPP1CB, PPP2R1B, RPL10A, RPL13A, SNX9

Column: 41598_2024_51427_MOESM2_ESM.xlsx-8_ShScr_TMZ_Jensen_Enrichr-Unnamed_245
Caption: DMSO and shMfn1 TMZ cells, respectively, detected in three replicates per condition (Supplementary Dataset **S1**)  Supplementary Dataset S1
Genes (18): ARPC2, ARSB, DNAJC9, ETFB, LACTB2, MAGOH, NEU1, NPEPPS, PACSIN2, PPP1CB, PPP2R2A, RAD23A, SGCE, SNX5, SNX9, TNPO1, TPP2, UBE2N

Column: 41598_2024_51427_MOESM2_ESM.xlsx-8_ShScr_TMZ_Jensen_Enrichr-Unnamed_246
Caption: DMSO and shMfn1 TMZ cells, respectively, detected in three replicates per condition (Supplementary Dataset **S1**)  Supplementary Dataset S1
Genes (17): ACO1, APOD, ARPC3, ATP6V1C1, EFEMP2, MCM6, NEO1, NPEPPS, PIN1, PLXNA1, PPA1, PTPN23, RANGAP1, RPL7A, SNX5, UBAP2L, UBE2L3

Column: 41598_2024_51427_MOESM2_ESM.xlsx-8_ShScr_TMZ_Jensen_Enrichr-Unnamed_247
Caption: DMSO and shMfn1 TMZ cells, respectively, detected in three replicates per condition (Supplementary Dataset **S1**)  Supplementary Dataset S1
Genes (18): ACO2, ATP6V1C1, ATP6V1H, CCT6B, CDC37, COPS2, COPS8, CTSA, EFEMP2, GAPDH, PGM1, RAD23B, RPL7A, SEC31A, SGCD, SNRPD3, SNX9, TUBB6

Column: 41598_2024_51427_MOESM2_ESM.xlsx-8_ShScr_TMZ_Jensen_Enrichr-Unnamed_248
Caption: DMSO and shMfn1 TMZ cells, respectively, detected in three replicates per condition (Supplementary Dataset **S1**)  Supplementary Dataset S1
Genes (18): AAK1, APOE, ATP6V1D, ATP6V1E1, CAPZB, COPS8, CTSA, IDH3A, MCM2, NAGLU, PAICS, PTBP1, SAE1, SEC31A, SNRPD2, SPTB, TAGLN2, TUBB6

Column: 41598_2024_51427_MOESM2_ESM.xlsx-8_ShScr_TMZ_Jensen_Enrichr-Unnamed_249
Caption: DMSO and shMfn1 TMZ cells, respectively, detected in three replicates per condition (Supplementary Dataset **S1**)  Supplementary Dataset S1
Genes (18): AIMP1, AP1M1, ARSB, COPE, CTSA, GM2A, HSP90AA1, LAMP1, LAP3, MTPN, NAGLU, NIT2, PIN1, PKM, RCC2, RPS11, SCPEP1, TRIM28

Column: 41598_2024_51427_MOESM2_ESM.xlsx-8_ShScr_TMZ_Jensen_Enrichr-Unnamed_250
Caption: DMSO and shMfn1 TMZ cells, respectively, detected in three replicates per condition (Supplementary Dataset **S1**)  Supplementary Dataset S1
Genes (19): AP1G1, ATP6V1C1, BST2, CAPZB, CDH2, CPE, EIF4G1, HSP90AB1, HSPA8, LAMP1, NPEPL1, PAICS, PPP2R1A, RAB1A, RCC2, SEPHS1, SNX5, TBC1D9B, VPS37C

Column: 41598_2024_51427_MOESM2_ESM.xlsx-8_ShScr_TMZ_Jensen_Enrichr-Unnamed_251
Caption: DMSO and shMfn1 TMZ cells, respectively, detected in three replicates per condition (Supplementary Dataset **S1**)  Supplementary Dataset S1
Genes (19): AIMP1, ATP6V1C1, CDH2, CTSA, DNAJC7, FTH1, ITGAV, ITGB1, MCM7, PAICS, RPL13A, SDC4, SDF2L1, SEC23A, SPR, TF, TMPO, TPP2, TUBB3
